Paper: PMC11579297
Source: Rummagene, which extracts columns of genes from supplementary tables. Genes are given as human symbols even where the study used another organism, and not in the table's order.

Column: 41419_2024_Article_7206.nxml-Table_1-Protein
Genes (8): ATOX1, CCS, COX17, CP, CYBRD1, RYR1, SOD1, STEAP1
